Paper: PMC12380598 (part 2 of 2)
Source: Rummagene, which extracts columns of genes from supplementary tables. Genes are given as human symbols even where the study used another organism, and not in the table's order.

Column: 41375_2025_2683_MOESM2_ESM.xlsx-SuppTable18_SNV_InDel_Fisher-Supplementary_Table_18
Genes (18): DOT1L, MUC16, KANSL1, PTPRD, MECOM, NF1, PLCG1, ETV6, ARPP21, INTS1, UGGT2, ERG, SETD1B, IKZF2, SIN3A, TP53, ARID5B, MSH2

Column: 41375_2025_2683_MOESM2_ESM.xlsx-SuppTable19_func_filt_SNV_InDel-Unnamed_8
Genes (73): OR4C15, TP73, DIMT1, FGFR3, MUC5B, ANO8, NCOR2, ZNF608, ATM, CREBBP, FOXC1, ARHGDIB, PAG1, SETD1B, ARID5B, MGA, TET2, ERG, TOX, DIS3, LETM1, POR, INTS1, EZH2, THSD4, IL4R, KDM4B, SLC19A1, PREX1, CHD8, ARPP21, KANSL1, BCL11B, SET, DPYD, NT5DC1, APC, MECOM, NR3C2, NF1, ZNF217, ARID1B, MUC16, ZFHX4, ZNF281, IKZF2, ETV6, PLCG1, BCORL1, JUNB, EWSR1, PRKDC, EBF1, PMS2, TAF5L, UGGT2, TP53, EGR1, NPIPB5, PCNT, ZFP36L1, SIN3A, BSN, MSH2, CRBN, CXCR4, NFKB2, PTPRD, RNF20, PTPRO, SLC25A5, FAM184A, DOT1L

Column: 41375_2025_2683_MOESM2_ESM.xlsx-SuppTable20_CNV_gain_summary-Supplementary_Table_20
Genes (136): KLRG1, FOXJ2, SLC2A3, C3AR1, LAG3, RHNO1, C1S, CLEC2B, LPCAT3, CFAP298, SMIM11, YBX3, TPI1, PEX5, FOXM1, KCNE1, KCNA6, CHD4, PIANP, LTBR, SPSB2, COPS7A, MRPL51, IL10RB, ITSN1, SON, GALNT8, PHB2, NDUFA9, CRYZL1, KLRF2, USP5, C1RL, ING4, RAD51AP1, ENO2, KLRC4, MIS18A, AGAP9, SYNJ1, NRIP2, CLEC4A, HEMK2, VAMP1, SLC6A12, CD9, NINJ2, KCNA5, KLRF1, DONSON, LRRC3, C12orf57, PARP11, MAGOHB, SLC5A3, CD4, CD163L1, EMG1, LPAR5, URB1, USP25, CLEC7A, TNFRSF1A, CLSTN3, RCAN1, C1R, CDCA3, ACRBP, CD69, SYT15, CACNA2D4, PTMS, WNK1, NOP2, RAD52, B4GALNT3, ETV6, KDM5A, DCP1B, DYRK4, TMPRSS15, FKBP4, APP, PTPN6, IFFO1, IFNGR2, IFNAR1, CLEC4D, GPR162, VWF, PHC1, C21orf91, TAPBPL, FBXL14, CLEC4E, ADIPOR2, P3H3, MLF2, JAM2, PRH1, TAS2R14, LRRC23, GAPDH, CD27, TSPAN9, OLIG1, A2M, IFNAR2, M6PR, SLC2A14, NCAPD2, PRH1-TAS2R14, ZNF384, TIGAR, ITFG2, TULP3, ATN1, KLRC1, NECAP1, TMEM50B, CACNA1C, AKAP3, GABARAPL1, TIAM1, MRPS6, ERC1, FERRY3, RIMKLB, CCND2, ADAMTS1, CLECL1, EVA1C, CCDC77, CRACR2A, STYK1, CD163

Column: 41375_2025_2683_MOESM2_ESM.xlsx-SuppTable20_CNV_gain_summary-Unnamed_1
Genes (133): IFNGR2, ZNF384, SYNJ1, IFNAR1, TIAM1, JAM2, FBXL14, PHC1, CRYZL1, LPAR5, RAD51AP1, PARP11, TMEM50B, DONSON, C12orf57, TAPBPL, NRIP2, KCNE1, LPCAT3, STYK1, SLC2A14, TMPRSS15, CCND2, CLEC7A, CLEC4E, C1S, SLC6A12, CDCA3, C3AR1, CD163L1, MRPS6, CLEC2B, PIANP, C1R, GALNT8, CD163, FKBP4, IFNAR2, ETV6, SYT15, NCAPD2, LRRC23, KLRC4, SON, KLRF1, CD4, SLC2A3, NINJ2, CACNA1C, IL10RB, LTBR, GABARAPL1, DYRK4, LAG3, CHD4, VAMP1, FOXM1, PEX5, PRH1, VWF, EVA1C, B4GALNT3, AGAP9, TULP3, RAD52, WNK1, CRACR2A, KLRC1, ACRBP, USP25, NOP2, SLC5A3, CLSTN3, TSPAN9, GAPDH, HEMK2, PTPN6, AKAP3, RIMKLB, IFFO1, KDM5A, SPSB2, ITSN1, ENO2, OLIG1, TPI1, CFAP298, NECAP1, C21orf91, URB1, RHNO1, USP5, KCNA5, CLEC4D, TIGAR, MAGOHB, LRRC3, A2M, ITFG2, CD9, NDUFA9, M6PR, FERRY3, ATN1, ERC1, PHB2, CACNA2D4, FOXJ2, CD69, COPS7A, DCP1B, CLEC4A, KLRF2, P3H3, MRPL51, ADAMTS1, ING4, APP, SMIM11, MIS18A, GPR162, MLF2, KLRG1, PTMS, C1RL, EMG1, CD27, TNFRSF1A, RCAN1, YBX3, KCNA6, CCDC77, ADIPOR2

Column: 41375_2025_2683_MOESM2_ESM.xlsx-SuppTable21_CNV_del_summary-Supplementary_Table_21
Genes (341): NCBP1, STX17, GPR162, FOXM1, P3H3, ERCC6L2, SCAF8, FNBP1, HSDL2, ZBTB2, ABRACL, MAPKBP1, GINM1, ZNF384, ELP1, MLF2, PDE3A, CLECL1, ZNF189, ALAD, VTA1, EHD4, RNF20, SLC31A2, SNX30, STXBP5, TMEM200A, PYROXD1, VPS18, M6PR, NCOA7, CACNA2D4, GPR107, REPS1, LRRC23, CDCA3, MED21, FANCC, GABARAPL1, ESR1, SLC2A3, DERA, DDX47, TOR1A, NHSL1, NDUFA9, NINJ2, RECQL, AKAP3, DLL4, ETV6, C1R, RAD51AP1, PEX5, ZNF782, TIGAR, HINT3, A2M, CCN2, FKBP4, DYRK4, GOLT1B, KNL1, HBS1L, PTPRO, TBC1D32, INO80, IPCEF1, DOLPP1, ATN1, ASS1, DOLK, DCPH1, FUBP3, CCND2, GPR19, TRMO, KLRF2, RHOV, LAG3, EPS8, MAGOHB, IER5L, MSANTD3, KDM5A, SLC2A14, TBPL1, GALNT8, ZNF367, CLEC4A, CLEC2B, TGFBR1, CCDC180, TDRD7, ZFYVE19, HDDC2, UST, GPRC5A, HEBP1, PTBP3, C9orf78, DNAJC17, TNFAIP3, ENO2, VAMP1, MOXD1, EMP1, MRPL51, SUMO4, KCNA6, C3AR1, TRMT11, SYK, GRIN3A, KLRG1, CD27, PPIL4, SPTBN5, LRP6, ING4, INTS13, CD9, ABCA1, UGCG, PRH1, IPPK, AKAP7, TMOD1, TULP3, PTPN6, C12orf57, COPS7A, ZNF169, XPA, TBL1XR1, C9orf152, NUSAP1, FAM120AOS, SUSD3, KCNA5, FKBP15, CHD4, GCHFR, WBP11, ZC3H12D, NCAPD2, CDKN2A, FSD1L, LRRC8A, RHNO1, PRH1-TAS2R14, STX7, ADIPOR2, RTF1, FAM120A, ANKRD20A1, BORCS5, ERC1, HECA, H2AJ, PLA2G4B, RAD51, C15orf62, TNFRSF1A, ITFG2, CD69, DNAJC25, SGK1, EXOSC2, CAVIN4, ERP27, CMAS, NCS1, DIRAS2, KLRF1, TFB1M, EPB41L2, RMND1, PIK3C2G, C2CD5, B4GALNT3, MED23, NTMT1, FBXL14, SLC44A1, CHAC1, MGST1, CDC26, KLRC1, TXLNB, RAD23B, LPAR5, CENPW, RPUSD2, LATS1, SLC6A12, CKS2, ARHGDIB, CLSTN3, OIP5, KRAS, CLEC4E, STYK1, NOP2, NIPSNAP3B, HEBP2, RNF217, SH3GLB2, MYB, ACRBP, HEMGN, C9orf43, MTHFD1L, ZNG1E, ZNF483, ANP32B, TEX10, CREBL2, CDKN1B, FBP1, MGP, MTRF1L, EMG1, GNG10, NDUFAF1, ZNF462, PLEKHG1, ATF7IP, SLC31A1, STRAP, WNK1, KIAA1958, CITED2, SLC71A2, SEC61B, AUH, HABP4, PARP11, CTNNAL1, TMEM245, CCDC28A, MTAP, DCP1B, FRMD3, DUSP16, FOXJ2, PCMT1, SUSD1, TAPBPL, FERRY3, TAS2R14, ALG2, RPS12, KATNA1, VWF, TPI1, NUTM2G, INVS, ECHDC1, SECISBP2, AKAP12, CCDC77, FAM234B, ERP44, TOR1B, IRAG2, ORM1, TMEM38B, RAD52, ETFRF1, C1RL, CACNA1C, TSTD2, LTBR, SMC2, FBXO5, CLEC7A, CD163L1, TSPAN9, MGA, PLBD1, PHB2, ALDH8A1, NRIP2, KLRC4, PTGR1, CD4, RMDN3, ZNF510, NECAP1, IFFO1, AEBP2, PPP1R14C, ULBP3, PIANP, JMJD7, AOPEP, PHC1, MRPL50, CD163, NIPSNAP3A, TAB2, ZNF484, TM7SF3, FKTN, NANS, C1S, ZNG1F, PRPF4, WDR31, TYRO3, APOLD1, L3MBTL3, PLEKHA5, ZFP37, CHP1, CLEC4D, DNAJC25-GNG10, RIMKLB, USP5, SPTLC1, IFNGR1, PTMS, JMJD7-PLA2G4B, TIAM2, LPCAT3, GALNT12, FGFR1OP2, PTPDC1, LDHB, SPSB2, INIP, BARX1, ABITRAM, CRACR2A, YBX3, NUP43, SYNE1, MSANTD3-TMEFF1, GAPDH, ECPAS

Column: 41375_2025_2683_MOESM2_ESM.xlsx-SuppTable21_CNV_del_summary-Unnamed_1
Genes (339): CDCA3, SGK1, GPR107, ZNF462, CAVIN4, SLC2A3, ADIPOR2, RTF1, KCNA6, SLC71A2, HEMGN, H4C16, MGP, L3MBTL3, IFNGR1, AKAP12, IER5L, CRACR2A, SECISBP2, RHNO1, TIAM2, SUSD3, CHAC1, C15orf62, C9orf78, ALAD, KLRG1, SLC31A2, NHSL1, DOLPP1, JMJD7, PTPDC1, ARHGDIB, TBPL1, CMAS, PLEKHG1, TDRD7, PTPRO, SLC6A12, HDDC2, PLA2G4B, PARP11, CCDC28A, ETV6, MGST1, TGFBR1, AUH, GRIN3A, EPS8, RAD51, MAPKBP1, CTNNAL1, KLRC4, KIAA1958, RPUSD2, CD163, C3AR1, RAD51AP1, MED23, PEX5, ZNF484, NTMT1, MTHFD1L, KATNA1, RAD23B, PYROXD1, FKBP4, SCAF8, C1RL, IPPK, STXBP5, KDM5A, PPP1R14C, MOXD1, ZNG1F, COPS7A, ESR1, RMND1, SUMO4, GAPDH, FERRY3, TIGAR, TEX10, EMP1, NIPSNAP3A, FBXL14, TPI1, ETFRF1, GPRC5A, SLC44A1, EHD4, IFFO1, CD4, INIP, ZNG1E, NCS1, MTAP, AKAP7, NUTM2G, KLRC1, NRIP2, PTMS, CD69, HINT3, GABARAPL1, MRPL51, ABITRAM, AEBP2, LATS1, TULP3, ZNG1C, CLEC4A, TM7SF3, NECAP1, DOLK, C9orf152, DNAJC25-GNG10, ANP32B, FBP1, HEBP1, CCDC77, LRP6, LRRC8A, PIK3C2G, FBXO5, CKS2, ZFP37, OIP5, ULBP3, ERP44, RAD52, C9orf43, UGCG, KLRF2, FRMD3, TNFRSF1A, ENO2, LDHB, NOP2, STRAP, LPAR5, EXOSC2, FAM120AOS, ERC1, FOXM1, GPR19, PPIL4, RMDN3, ZFYVE19, PTGR1, CCND2, CD9, DCP1B, NCOA7, CENPW, PRPF4, WNK1, SNX30, DNAJC17, PHC1, HSDL2, RPS12, NANS, SPSB2, C1R, TNFAIP3, TBL1XR1, TOR1A, ORM1, USP5, CD163L1, CCN2, TBC1D32, DNAJC25, PIANP, FKBP15, ZBTB2, ZNF510, DLL4, PTPN6, GALNT8, ITFG2, RIMKLB, KRAS, RNF20, DIRAS2, FKTN, NUP43, VPS18, NDUFAF1, FSD1L, PLBD1, HECA, TAPBPL, HEBP2, CACNA1C, RNF217, TMOD1, STYK1, GNG10, ANKRD20A1, INVS, CITED2, LTBR, ERCC6L2, PTBP3, INTS13, FAM120A, TFB1M, KNL1, VWF, SEC61B, REPS1, FGFR1OP2, AKAP3, CLEC7A, ZNF483, CDKN1B, TOR1B, YBX3, MSANTD3, IRAG2, STX17, PLEKHA5, TSTD2, ATF7IP, LPCAT3, DCPH1, INO80, AOPEP, PCMT1, KCNA5, CLEC4E, GPR162, NDUFA9, UST, P3H3, DERA, TRMT11, LAG3, CCDC180, MYB, WBP11, ING4, TYRO3, VAMP1, ECHDC1, KLRF1, PDE3A, CLEC2B, CLEC4D, MTRF1L, GCHFR, C1S, SMC2, NIPSNAP3B, EMG1, ATN1, SYNE1, ERP27, A2M, ABCA1, XPA, SPTLC1, MRPL50, FOXJ2, ABRACL, ECPAS, LRRC23, ACRBP, SLC31A1, MGA, CHD4, VTA1, CDC26, TXLNB, RECQL, SUSD1, IPCEF1, RHOV, CACNA2D4, NCAPD2, GINM1, SYK, ZNF367, C2CD5, BARX1, ZNF189, EPB41L2, DDX47, APOLD1, GALNT12, ZNF782, TMEM38B, SLC2A14, GOLT1B, MED21, H2AJ, ASS1, ZC3H12D, TRMO, STX7, ELP1, MAGOHB, NCBP1, TMEM245, FNBP1, C12orf57, ALDH8A1, PRH1, CDKN2A, BORCS5, CD27, ALG2, DYRK4, WDR31, MLF2, NINJ2, B4GALNT3, TAB2, SPTBN5, TMEM200A, ZNF384, JMJD7-PLA2G4B, M6PR, CHP1, CLSTN3, DUSP16, PHB2, FUBP3, TSPAN9, SH3GLB2, HABP4, NUSAP1, FANCC, ZNF169, HBS1L, FAM234B, CREBL2

Column: 41375_2025_2683_MOESM2_ESM.xlsx-SuppTable24_chr12_interactions-Supplementary_Table_24
Genes (33): ATF7IP, PTMS, YBX3, ATN1, APOLD1, FERRY3, PEX5, GAPDH, ETV6, KDM5A, CDKN1B, FBXL14, WNK1, NDUFA9, NCAPD2, PHB2, CCND2, RIMKLB, NOP2, CD27, PHC1, TPI1, AEBP2, M6PR, USP5, CCDC77, ADIPOR2, WBP11, KRAS, MRPL51, LPCAT3, ZNF384, CHD4

Column: 41375_2025_2683_MOESM2_ESM.xlsx-SuppTable24_chr12_interactions-Unnamed_13
Genes (9): CHD4, PTMS, KRAS, MAP4, NR3C1, FKBP4, NOP2, FOXJ2, USP5

Column: 41375_2025_2683_MOESM2_ESM.xlsx-SuppTable24_chr12_interactions-Unnamed_14
Genes (6): RAD52, ACTG1, NR3C1, KDM5A, PTMS, TOP2A

Column: 41375_2025_2683_MOESM2_ESM.xlsx-SuppTable25_panel_design-Unnamed_3
Genes (493): LARP4B, SLC19A1, STRAP, ACTB, NT5C2, DIS3, PCNX2, CARD11, NOTCH3, PRPF38B, HMGB1, NRIP1, H1-4, MRPS6, H2AC18, TOX, VHL, CD28, DHX33, BTLA, DNTT, RHOA, E2F1, TAS2R19, TET2, ROR1, THSD4, IKBKB, KCNE1, NOP2, RYR2, PIM1, CXCR4, PCBP1, CHD7, HNRNPM, LONP1, RPA1, FYN, CD40, EPC2, MAP3K14, INPP5D, SETD1B, H3C8, SAMHD1, CHAF1A, NAA60, DERA, RCAN1, TRAF3, RABGGTB, CDKN2C, CMIP, RUNX1, NFKBIE, CAD, EIF3J, PRSS1, NF1, POT1, ZFHX4, ZFP36L1, TP53, KLHL14, BIRC3, CHD1, REXO2, EIF2AK3, SETD5, IDH2, KANSL1, GLE1, H4C4, TLR2, BCAT1, DIP2C, IRF2BP2, RRAGC, ANKRD30A, YBX1, POU2F2, PRKDC, H2AJ, DHODH, PRPS2, VPS18, GPR34, G6PD, PLCG1, MPEG1, SUSD2, GATA3, CNOT4, USP9X, STAG2, PLEKHG5, MFHAS1, MYC, CYLD, CTCF, CRCP, VDAC2, TAS2R31, TAF5L, HNRNPD, MRPS18A, XBP1, DDX10, ERP27, CD274, USP7, ELP1, PRMT2, ASNS, SNRNP70, NR3C1, IKZF3, H2BC5, HIVEP1, LRRC7, FOXO1, RICTOR, H4C6, PRDM1, GNAI2, BTG2, MCM9, MAPK1, PRKCB, YJU2B, EGR2, TSC22D1, UPF2, MTAP, TNFRSF1B, ZFAT, KLF2, ZEB2, H1-5, ANO8, FAS, FPGS, EFL1, EZH2, TTC27, UHRF1, ZMIZ1, LYN, PLCG2, TOP2B, CHD2, TIMM13, RTF1, BIRC6, KAT6A, PAG1, ARID5B, CCNL1, SLC29A1, MUC19, ART4, ZNRF2, ARPP21, ADNP, NFKBIZ, ZCCHC7, ZMYM3, IL16, EMG1, KDM6A, OPA1, CDKN2B, PREX1, DMD, GUK1, IL10RA, KLHL6, S100B, ZNF608, CIITA, KMT2A, CHD4, UBR5, CD70, UBE2A, VMP1, LETM1, PAX5, SLC15A5, TLN1, CHD8, NT5DC1, PSMG4, FGFR3, GABRR2, COMMD3, DIP2A, SEL1L3, BCL2, WBP11, H2AC11, TCF3, RNMT, TRAF2, CD58, INTS1, DHX15, PMS2, SF3B1, TBL1XR1, FAT4, TENM4, APC, LCAT, NXT1, NOTCH1, PTEN, IKZF2, UGGT2, VPREB1, CDC26, DAZAP1, KIT, CHST2, NFKBIA, H2BC11, FOXN3, PTPN6, BANF1, DHX35, BCL10, ERF, PHB2, STAT6, EPS8, SCAF1, RPL4, ATM, BCORL1, DDX6, DTX1, MTOR, CCR6, NAA10, H2AC17, WAC, SH2B3, CD83, PARP8, H4C16, TP53BP1, PLEKHA5, MAP3K2, EWSR1, RB1, ADAR, ACTG1, DOT1L, HVCN1, PTPRD, NCAPD2, P2RY8, IMPDH2, GRHPR, CCND1, PSMD6, UBA2, UBE2O, KDM4B, CXXC1, AEBP2, TAF3, ID3, FAM50A, MBNL1, SLC5A3, GRIP1, DCK, BTG1, CDC25B, VAV1, NRAS, LAMC3, GAPDH, PTPN1, TP73, S1PR1, MSH6, KRAS, LRRC8C, SP140, H4C5, BTK, SPEN, FKBP5, PQBP1, PRKRIP1, SIVA1, PPIH, CMTM2, NCOR1, MAX, INIP, BMI1, NR3C2, PRPS1, FHIT, DIMT1, ARID1A, PARP2, TYRO3, LOC102723407, TNFAIP3, HPRT1, MEF2B, PELI2, H2BC21, ASXL1, BRAF, BCL7A, PIM2, CDKN2A, POLR1E, ATF7IP, TAF11, KMT2C, NSMCE3, SMARCA4, MAGOHB, PCNA, TRRAP, PIK3CD, MGST1, H1-2, DUSP2, SNRPD1, GNB1, SLC25A5, DDX3X, POR, ITPKB, STAT3, VPS16, DPYSL2, SRSF3, CD79B, SIK2, TAFA5, TENT5C, KMT2D, HSDL2, EP300, LTO1, NPIPB5, EPHA7, ETV6, PIK3CA, ARIH1, PPA2, NSD2, CCR4, MORF4L1, EIF2S3, JAK2, WDR83, FLNB, MSH2, BRF1, BRCA2, INO80, ERG, BCL11B, H2AC20, PDSS2, HNRNPA2B1, SRRD, PAN3, JAK3, TNFRSF14, LTB, EBF1, KIF15, GNA13, NAA20, BSN, MED13L, AFF1, RNF20, S1PR2, MCL1, TGDS, XPO1, CDC50A, MUC16, RPS15, IRF4, IRF8, MAP2K1, ADD3, ITGBL1, ZNF281, POLE3, SOCS1, H2BC12, STEEP1, ARID1B, STAG3, CRBN, SETD2, B2M, AMN1, CDS2, MECOM, JUNB, JAK1, SPTAN1, PTPRO, USP5, CCND3, NOTCH2, MUC5B, RHOH, OSBPL10, CCR7, MRPS26, ARMCX4, PTPN11, KLHL42, TMSB4X, SET, POLG, GMPPB, ARHGEF1, FAT1, SIN3A, GTF2A2, SNRPB, UBE2D3, ZC3H12A, EGR1, TPI1, STAT5B, ELP6, VPS54, BCL6, MED12, PPAT, ACTR8, H3C2, CDK2, SGK1, CCNA2, IKZF1, UQCRC1, PCNT, ZNF292, FOXC1, NFKB2, UFC1, BCOR, TAF1, CREBBP, NCOR2, UBE2L3, PPP2CA, ZFP36L2, GNAS, NCAPD3, HSPE1, ERCC6L2, TAS2R46, H3C4, UNC45A, INO80C, MYD88, NAA30, PTGES3, MGA, ARHGDIB, CD79A, ASF1A, EHMT1, PTX4, DNMT3A, TCF4, H1-3, H2AC6, PDCD1LG2, ETS1, FAM184A, TAS2R30, FBXW7
